Source: Rummagene, which extracts columns of genes from supplementary tables. Genes are given as human symbols even where the study used another organism, and not in the table's order.

Genes (13): AIP, FKBP10, FKBP11, FKBP14, FKBP15, FKBP1B, FKBP2, FKBP3, FKBP4, FKBP6, FKBP7, FKBP8, FKBP9
Column: v1.xml-Table_1-Family

Genes (23): AIP, CWC27, FKBP10, FKBP11, FKBP14, FKBP15, FKBP1B, FKBP2, FKBP3, FKBP4, FKBP5, FKBP6, FKBP7, FKBP8, FKBP9, LRR1, PPIL2, PPIL3, PPIL4, PPIL6, PPWD1, PTPA, RANBP2
Column: v1.xml-Table_1-Protein

Genes (19): CWC27, FKBP1A, LRR1, PPIB, PPIC, PPID, PPIE, PPIF, PPIG, PPIH, PPIL1, PPIL2, PPIL3, PPIL4, PPIL6, PPP5C, PPWD1, PTPA, RANBP2
Column: v1.xml-Table_1-Gene

Paper: PMC4361273
